Paper: PMC6116500
Source: Rummagene, which extracts columns of genes from supplementary tables. Genes are given as human symbols even where the study used another organism, and not in the table's order.

Column: 12864_2018_5012_MOESM7_ESM.xlsx-PhytohormoneGenes-Cluster_Membership
Caption: Ensembl Plants, 542 wheat DEGs were identified as involved in phytohormone pathways (Additional file **7**)  The 542 phytohormone pathway genes. (XLSX 419 kb)
Genes (19): C12orf57, C2, C3, C4A, C5, C6, C7, C9, CD82, CKLF, CNOT11, MIEN1, NUCLEOLIN, PLAC8, POLR3E, POLR3F, POLR3H, SUPT20H, TBL1XR1

Column: 12864_2018_5012_MOESM1_ESM.xlsx-A_DEGs-Cluster_Membership
Caption: differential gene expression analyses were performed and seven DEFE pattern schemes were extracted (Table **1**)  The 28,961 differentially expressed wheat genes. This file also includes (B) statistics of differential expression feature extraction (DEFE) patterns associated with these genes, (C) values of FHB-related traits, (D) Pearson correlation between centroids (eigenvalues) of the clusters and the FHB-related traits. (XLSX 19261 kb)
Genes (21): BBS9, C12orf57, C2, C3, C4A, C5, C6, C7, C9, CD82, CKLF, CNOT11, MIEN1, NUCLEOLIN, PLAC8, POLR3E, POLR3F, POLR3G, POLR3H, SUPT20H, TBL1XR1
